Paper: PMC7256706
Source: Rummagene, which extracts columns of genes from supplementary tables. Genes are given as human symbols even where the study used another organism, and not in the table's order.

Column: ECAM2020-5952612.nxml--Gene
Caption: was accomplished by the comparative CT (2−△△CT) method. The primer sequences are shown in **Table 1**  The primer sequences of the genesTNF-αIFN-γIL-10CRHMRGRGAPDHIL-2
Genes (5): CRH, GAPDH, IL10, IL2, NR3C2
